Paper: PMC4196580
Source: Rummagene, which extracts columns of genes from supplementary tables. Genes are given as human symbols even where the study used another organism, and not in the table's order.

Column: Table1.XLSX-S3-Unnamed_1
Caption: of 1.0E-3. There were 26,333 (61.17%) contigs with hits to the NR database (Table **S1**)  Click here for additional data file
Genes (279): ADAR, CXCL14, IFIH1, IL7R, IL1B, ARPC4, CD79A, AKT1, ITGB1, CFH, TLR3, GSK3B, PLCG1, CD9, PRKCD, OTUD5, CSF3R, RAC1, F11R, CD99, SYK, IFNAR1, MYL9, DHX58, TNFSF13B, RHOH, THBD, TAB1, MYO10, CTSB, CDK4, CD79B, GP9, SHC1, WASF3, NFATC2, BLNK, CHUK, TOLLIP, TNF, MAP2K6, C1QB, SH2D1B, DLG1, ADCY7, KRAS, CCR5, MAP2K4, NFYB, CD247, MMP2, PROS1, TBK1, LIMK1, VCL, ZAP70, ITGA2B, F10, RASGRP2, PRKCE, RIPK1, NFYA, TLR2, RFXAP, IL15, IRAK1, VAV1, FCGR1A, MAP3K7, NLRX1, AFDN, TRIP6, ITGB3, GAB2, CGAS, RIPK3, PAK1, TRAF3, TRAF6, IKBKB, POLR3B, LCK, OCLN, F2R, PSTPIP1, NOD2, POLR1C, VCAM1, KIT, CARD11, GNB5, TAP1, LGMN, ADCY3, C1S, STAT1, NFATC1, MYL11, RAC2, VWF, CXCR5, NCF2, MAP3K1, C4A, POLR3D, NFATC3, CASP8, CD59, IRF5, POLR3A, ITGA1, STAT5B, NCF1, PLCG2, POLR2E, BID, PTK2, PARD3, LYN, TGFB1, CALR, PLAT, CTNNB1, CD44, TLR8, ADCY5, MARCKS, CASP3, CD40, RASSF5, ITGA4, PLA2G4A, ICOSLG, GNG5, XCR1, TAPBP, FOXO3, PTK2B, PDIA3, CSF1R, IKBKG, PAK6, F3, MAP9, POLR2H, ADCY2, VASP, HSP90AB1, CCR9, CXCR4, TFRC, GP1BB, GSN, ITGA5, RIGI, CRK, NFKBIE, TLR5, NFYC, CBL, JAK2, C7, NFKB1, MYD88, FAS, MME, RIPK2, LCP2, TNFSF10, TIAM1, IRAK4, F8, TAB3, IKBKE, CARD9, ESAM, IRF3, IFI30, CIITA, RAF1, CD81, PECAM1, CTNND1, RAPGEF3, IFNAR2, RAP1B, RHOA, SPHK1, WAS, TIRAP, IFNGR1, F13A1, ARPC5, EZR, DDX3X, ARAF, JUN, CCL3, MAP2K7, HSPA4, ITK, FADD, CREB1, ANPEP, RELA, ROCK1, BRAF, NFKBIA, DAPP1, CCR7, NCF4, INPP5D, PDPK1, NLRP1, ARHGAP5, FLT3, IL4R, A2M, PRF1, TNFAIP3, PXN, PREX1, KITLG, RASGRP1, XYLT2, RAP1A, ARHGAP35, CASP1, JAM3, PTPRC, ELMO1, SERPINE1, BTK, TANK, GNB1, IRF7, TLR7, ERBIN, NOD1, TLR1, TLR9, TYROBP, ADCY9, PSME3, CTSL, CYLD, MMP9, TRIM25, SHC2, BCL10, ITGA6, BCAR1, INPPL1, PIK3AP1, PSME1, PTPN11, GNG7, NCK1, TRAF2, F2, C6, CFL1, MAPK8, MALT1, DOCK2, C5AR1, SH3BP2, TAB2, ROCK2, ARF6, TFPI, MAP2K2, TICAM1, ARPC3, MAP3K14, CDH5, SH2D1A, CD22, MAP3K8

Column: Table1.XLSX-S7-Table_S7_Information_of_the_contigs_identified_as_homologous_to_molecules_involved_in_the_chemokine_signaling_pathway
Caption: of 1.0E-3. There were 26,333 (61.17%) contigs with hits to the NR database (Table **S1**)  Click here for additional data file
Genes (73): HCK, CCR6, IKBKG, IKBKB, ADCY5, CXCR2, PTK2B, GNG8, HRAS, ROCK1, CCR4, NFKBIB, NCF1, JAK2, KRAS, SHC3, SHC4, ADCY4, GNG4, FGR, GNGT1, CXCR3, PARD3, RAC1, CCR3, ADCY2, SHC1, GNG12, GNGT2, JAK3, LYN, ADCY3, ADCY6, CCR1, CXCR1, RELA, PTK2, NFKB1, CX3CR1, GNG13, SRC, GSK3A, GNB2, GSK3B, FOXO3, CXCR6, CCR8, CCR10, ADCY8, ADCY1, CCR2, CXCR4, WAS, PXN, ADCY9, BCAR1, STAT1, RHOA, RAC2, GNB4, GNG3, NRAS, STAT5B, ROCK2, CHUK, ADCY7, SHC2, LRPAP1, TIAM1, GNB3, GNG2, GNG10, GNG11
